Source: Rummagene, which extracts columns of genes from supplementary tables. Genes are given as human symbols even where the study used another organism, and not in the table's order.

Genes (38): ALDOB, ARHGAP6, AVIL, C16orf54, CCR7, CLIC3, DUOX2, EIF5AL1, FBXL16, FIBIN, HOXD9, HSPA2, IFITM2, IL1RN, L1CAM, LCN15, LILRA5, LOC102723407, LOC102724971, LYPD5, MADCAM1, METTL27, MSLN, NPTX2, NRXN2, PCP4, POU2AF1, PRKD1, PTGDS, RAC3, SLC38A11, STC1, STEAP4, TFPI2, TMEM45A, TNMD, TRIM7, WNT11
Column: DataSheet_1.docx-0-Table_S1_Genes_significantly_differentially_expressed_in_EOCRC

Genes (8): ALDOB, FBXL16, IL1RN, METTL27, MSLN, RAC3, SLC38A11, WNT11
Column: DataSheet_1.docx-1-Table_S2_Eight-gene_signature_differentially_expressed_in_EOCRC

Genes (54): ACOX1, ACTN1, ADAM15, AP2B1, ARFIP1, CALD1, CD46, CLK1, CLK2, CTTN, CYFIP1, DMPK, DNM2, DVL1, ECHDC2, FHL2, FLNB, GCOM1, GK, HIKESHI, HLA-DMB, HPS1, HR, LAS1L, MACROD1, MACROH2A1, MADD, MAP3K8, MBNL2, MFSD12, MSI2, MYH11, OPA1, PAM, PARD3, PDGFA, PDLIM7, PEX26, PLEKHA4, PTK2, RAC1, REPS1, RPS24, SEC31A, SLC39A14, SMTN, STARD5, TIA1, TJP1, TPD52L1, TPM1, USO1, VCL, ZBTB7B
Column: DataSheet_1.docx-5-Table_S6_Significantly_differentially_spliced_events_in_EOCRC

Paper: PMC11047122
